Gene lists read by software from the paper's tables and supplementary files (Rummagene). Names were converted to human gene symbols, whatever the organism studied; row order is not kept.

Genes (19): ATP7A, ATP7B, CDKN2A, DBT, DLAT, DLD, DLST, FDX1, GCSH, GLS, LIAS, LIPT1, LIPT2, MTF1, NFE2L2, NLRP3, PDHA1, PDHB, SLC31A1
Column: Table1.DOCX-0-cuprotosis-related_gene
Caption: Click here for additional data file

Genes (100): ABCA13, ADAMTS15, ADCY7, ADH7, AGR3, ALDH1A1, ALDH1A3, ALDH3A1, AQP1, BASP1, BCAT1, CAMK2N2, CASP14, CCL5, CCND1, CD2, CD27, CD3D, CD6, CD8A, CHST7, CLDN3, COCH, CPA4, CPS1, CXCR6, DMRT2, DMRTA2, EPGN, EREG, ESM1, F3, FAM3B, FBN2, FGFR2, FNDC1, GABRA3, GJB2, GMFG, GPR157, GPR171, GSTA1, HAS2, HEPHL1, IKZF3, IL1A, IL1B, INHBA, ITGA5, KIF26B, LAMTOR4, LGALS9, LIPG, LRRC15, MAFK, MATN3, MME, NIPAL1, NKD1, NOS2, NTRK2, OLFM1, OLR1, OTUB2, P2RY10, PCDHGC3, PGBD5, POLA2, POSTN, PTN, RAET1E, RIMS3, RNF128, SCEL, SCUBE2, SDR9C7, SERPINB7, SH2D1A, SIT1, SLAMF6, SLC10A6, SLC47A1, SLC7A5, SOX2, SP6, SPRY4, STC1, STEAP4, TAF7L, TGFA, TIGIT, TIMP3, TMEM116, TPSAB1, TPSB2, VCAN, VPREB3, WNT3A, ZFR2, ZNF770
Column: Table7.XLSX-Annotation-MyList; Table7.XLSX-Annotation-Gene_Symbol; Table6.XLSX-Sheet1-Node2
Caption: Click here for additional data file

Genes (115): ADAMTS15, ADAMTSL4, ADH1C, AGR3, AKR1C1, ALDH1A1, ALDH1A3, ALDH3A1, ALOX15, ALOX15B, APOC1, ARHGAP40, BASP1, BEND5, C12orf57, C8G, CAPS, CASP14, CCDC74A, CCL19, CCL5, CCND1, CD2, CD3D, CD8A, CEMIP, CFAP276, COX4I2, CPA4, CPS1, CRCT1, CST7, CXCR6, DAPL1, DMRT2, DRC1, ENPP3, EPGN, EREG, ERV3-1, FBN2, FGA, GABRA3, GFRA3, GJB2, GNG8, GPHA2, GPR171, GSTA1, GSTM3, GZMH, GZMM, H1-2, HAAO, HAS2, HCST, HEPHL1, IL1A, IL1B, IL2RG, JCHAIN, JSRP1, KLRB1, KRT6C, LAG3, LGALS2, MATN3, MME, MSX2, NCOR2, NKD1, NKG7, NOS2, NPPC, NTRK2, NTS, OLFM1, OLR1, OR2B6, OXER1, PAEP, PLA2G2D, PLA2G4D, POMC, POSTN, PPBP, PPP1R3C, PSORS1C2, PTN, SCEL, SDR9C7, SERPINB11, SERPINB7, SH2D1A, SLC10A6, SLC7A5, SNAI3, SOX2, SP6, SPINK6, SPINK7, SPMIP6, STAG3, STC1, STEAP4, TGM1, TMSB15A, TNFRSF18, TNNC2, TPSAB1, TPSB2, TREM1, VCAN, VPREB3, ZFR2
Column: Table5.XLSX-riskDiff-gene; Table5.XLSX-Sheet1-gene
Caption: Click here for additional data file

Paper: PMC9530991
